Paper: PMC10224898
Gene lists read by software from the paper's tables and supplementary files (Rummagene). Names were converted to human gene symbols, whatever the organism studied; row order is not kept.

Column: 12672_2023_700_MOESM2_ESM.docx-0-Table_S2_Sequences_of_primers_used_for_qRT-PCR_in_this_study
Caption: Supplementary material 2
Genes (7): XPO5, XPO4, CSE1L, XPO1, XPO6, MYC, XPOT

Column: 12672_2023_700_MOESM1_ESM.docx-0-Table_S1_Sequences_of_siRNA_oligonucleotides_used_in_this_study
Caption: Supplementary material 1
Genes (5): CSE1L, XPOT, XPO4, XPO5, XPO1
